Paper: PMC12677704 (part 1 of 5)
Source: Rummagene, which extracts columns of genes from supplementary tables. Genes are given as human symbols even where the study used another organism, and not in the table's order.

Column: ADVS-12-e04088-s001.xlsx-S2-Supplementary_table_2-List_of_signature_genes_of_PTC_cell_clusters_related_to_Figure_2
Genes (652): INTU, ZNF302, LCA5L, DMAP1, HTATIP2, PPP3CB, ALAD, PGD, ST7L, CTBP1, C20orf204, SRP19, TRMT1L, POLR3H, ZNF511, HSCB, CIMAP3, AP5S1, SRPX, B4GALT6, SEPHS1, C8orf82, ZCCHC8, BNIP1, METTL14, TRMT10B, SNRNP40, ECRG4, DTNB, DNAJB14, BORCS8, TMEM100, RSPH14, PIR, CES3, OSCP1, GNB4, CEP126, NFYC, LRRC75B, IAH1, ERVK3-1, NUBP2, ADCK2, GIN1, SH2B1, TEFM, ALDH18A1, C1orf216, ZC3H10, UBL4A, COX16, GPD1L, STK16, STKLD1, CDC73, TRIM13, TTC9C, QTRT1, AFMID, TSLIG3C, FASTKD3, ZNF771, LRATD2, SLC25A17, CLK2, GRTP1, GPR135, CILP2, DHX30, PEX39, EFCAB7, FAM111A, CHD1L, MRPL46, GRIK5, ARHGEF9, VILL, MYT1, PTER, RYK, SLC25A27, TIPIN, PRADC1, GSTM2, WNT5A, ADHFE1, EPM2AIP1, FREM2, APLP2, USP51, ACTR6, GGTLC2, RITA1, EID2, ST3GAL3, GALC, KLHL22, LRTOMT, PAOX, ZFP14, SUGP1, TMEM176B, TSKU, LRRC14, FAM228B, CHTF8, KSR2, ASL, ARL14, DENND11, TMCO4, ARHGAP35, SMO, TENT4B, RNLS, PRPF31, MED12L, NOTCH4, LZIC, CYP27B1, LRRC56, EIF2B4, PRCC, SLC25A35, TMEM53, RBKS, SMIM8, TMEM178B, ZNF540, KYAT1, ARMCX5-GPRASP2, FAM50B, RANGRF, EEF1AKMT2, PTGES2, ZNF174, HCFC2, TENT2, YIPF4, ZNF136, GHDC, SAMD12, FBXO8, SHISAL2A, PRDM2, CLCC1, TNFSF12, CCDC102A, LEO1, U2AF1L4, HEXIM2, ZBTB22, ZSCAN29, WWC2, MNAT1, CCDC66, CDIP1, PGAP2, C2orf15, LTC4S, ZSCAN30, FANCL, KCNQ1, PIGU, SPTY2D1, ZNG1E, CABIN1, UBL7, ASB8, PDSS2, TSEN15, VBP1, NCSTN, SMN2, P3H3, PDE1A, TRIT1, MFSD11, VPS45, NHLRC3, ZNF675, GPATCH1, USP33, TMEM177, SOWAHA, ZMYM5, ITPR2, UBE2M, MAP3K1, JSRP1, CCDC159, TDP2, ZNF391, ZNF714, CEP164, NPAS3, PRRG3, NFRKB, BBS4, RGS6, MYOZ1, USP10, IPO13, SLC35F5, IFTAP, DNAJB12, SETMAR, RBM26, NARS2, ZNF615, GSTZ1, NR1H3, PNMA1, EIF2AK4, COQ7, ALDH5A1, ZNF432, LMF2, COQ5, ZNF571, DIS3L, NR2C1, KCTD6, ZP3, NUDT7, PIGL, EXOSC1, B4GALT7, FAH, POLR1C, MRM2, DEAF1, REEP6, ZNF354C, SPATA17, RIMKLB, GRAMD2B, TBC1D8B, RWDD2A, RBPMS2, THOC6, CHST1, RDH12, LYRM7, OXR1, RNPC3, PPP1R3B, BCAT2, CREB3L4, MTRF1, TMEM163, GNAL, SMPD1, TRMT11, SHLD1, BPNT1, HTATSF1, BRAT1, IGFALS, TRO, RILPL1, ATPAF2, CLCN5, SLC25A20, CGRRF1, ANXA9, GOPC, ZFTA, MRI1, MOSPD3, ACVR1C, CYBC1, RHNO1, MISP3, HOOK2, FAM217B, PIGC, AZI2, FAM174B, MPP2, RPA3, MR1, TMEM115, ZBED8L, FAHD2A, KEAP1, ORAI2, DMTF1, SAP30, RNF139, KLK13, MAGIX, TANGO6, IDUA, NPAS1, KLHL36, PRKAB1, ZNF404, TOMM70, RAB40B, SNTB2, THRA, CCDC24, DPP8, NUBP1, ACADS, CD164L2, NTNG2, DBF4B, MAPK15, C17orf100, BAIAP3, TBP, ADGRL1, FAM241B, AHCYL2, PCP2, CSGALNACT1, SLC25A1, BCDIN3D, LRMDA, CHN2, PAN2, APOM, MIA2, C11orf68, UAP1, FBXL2, H4C16, SNX11, ODAD4, RNF115, CCDC171, PSPN, ZNF14, HEXIM1, SETX, ADAMTSL3, CCNB1IP1, IFT56, ICA1L, SENP8, HACL1, GPRASP2, IMMP1L, NPDC1, MPDZ, HPSE, LYL1, DEPDC4, ENPP4, RAB30, NAA40, CNPY4, PIP4P2, AKAP7, STPG1, SLC22A5, IGFBP5, RCAN3, PRX, TTI2, CARF, SHROOM4, TLN2, AKT1S1, ZCCHC12, PPOX, IFT52, TDRD3, YAE1, PYROXD1, AASDH, CDC37L1, TVP23B, TPK1, COASY, DYNLT2B, NAT1, FPGS, TMEM254, CAMKMT, YBEY, FBXO4, FARSA, TP53BP1, PPCDC, ZNF837, S100A13, MIPOL1, GRID1, REPIN1, ALG1, NDRG3, MEPCE, ZNF582, SEC22A, FAM221A, MZT1, TAF9B, DNAAF4, FUT8, PARD6B, ZNF763, CHST2, PEX6, LPGAT1, PEX12, SLC35A5, DLG5, TMEM106B, NEK11, MAF1, ZNF233, TYW3, C19orf25, PTPMT1, AQP11, EID3, PIGX, CCDC30, PIGO, AZIN2, OSBPL2, AP2A1, HFE, ZC2HC1C, DTX3, BEST4, PUS7L, SPTLC3, ACOT2, TSR3, LY6G5C, SPG7, STT3A, METTL16, WNK3, ZNF140, ENTPD8, INTS8, DVL2, CLBA1, AP4S1, OMA1, FRS3, TUSC1, TMEM47, BET1L, TMEM178A, SOX15, METTL3, C4orf33, COIL, TGDS, TMEM67, QSOX2, PTRH1, ZNF665, FPGT, SRRM3, ERMARD, RO60, ATF6B, CPAP, POP4, ZSWIM5, AKAP17A, PSMG4, FGFBP3, DIDO1, PARP9, LMBRD2, PCSK4, TBL2, MITF, TSPYL4, EHMT2, UGDH, MSH2, OXSM, FAM110C, TG, ZNF439, B4GALT3, KIAA1586, GID8, TRMT13, SPR, PDCD2, MCCC1, TEX261, TMEM234, CBX2, GOLGA8M, GSS, ZNF711, SMIM22, HIVEP3, NPC2, GGN, DPM1, TRIL, WDR25, PRRG1, THEM4, TMEM41B, COPS7A, FAM8A1, NMB, ESPN, TMEM214, DSTYK, REEP1, TIMM23, RUVBL2, TTC32, GIT2, BCR, BMAL1, PPIL2, IFI44, C2orf76, CCDC191, PIAS2, FICD, WBP2NL, CEP170B, ZNF487, TESC, TMEM218, SLC30A6, COQ8B, RFC5, TPP2, SMOX, ACD, GGACT, ABCC6, NIF3L1, PI4KB, CTF1, KLHL23, SETD3, PIGK, PRSS16, IL15, ESYT3, GALM, GLG1, BCOR, HUS1, ALDH7A1, DNAJC18, UCHL3, CENATAC, GSTM1, MED25, TIMP1, LMOD1, CABLES1, ATP13A3, ESRRG, FGF12, PITHD1, C16orf89, MACO1, FAM117A, XKR6, PLCH1, EGR3, CHCHD7, LIN7B, MED7, POU2AF3, TMX3, UBXN11, IFT38, ZNF879, KCTD15, ZNF691, CASP8, CHAMP1, LTO1, HYOU1, M6PR, RIC3, ZNF208, PPP1R1C, CHST10, MSANTD2, CUL9, ARAP1, LUC7L, TUBD1, INTS14, MYCBP, SPAG16, COPA, FAM171A2, ARHGAP42, EFR3B, RAB11FIP2, FAM161A, NUP37, MATCAP2, SDHAF3, QNG1, GBA1, KLHL27, NPHP1, GEMIN8, FTO, ERMAP, UQCC1, TRIM23, DPP10, UNC5C, MIMS1, CSRNP3, ASPSCR1, TATDN3, SMPDL3B, ZNF214, DDX31, SRSF8, RP9, ARL17B, GLOD5, CHKA, COQ10A, DNAL1, SLC26A11, APOE, TSLIG1, DPH5, FAM216A, TMEM267, CCDC71, ZNF287, MANSC1, ZDHHC1, EFHD1, TFAM, CERS6, SHARPIN, LRRCC1, MRPL48, THAP3, NRL, ARMC7

Column: ADVS-12-e04088-s001.xlsx-S2-Unnamed_2
Genes (530): SRGAP2B, MOSMO, MORN3, CTDP1, PRKG1, RAB4B, DRC11, TTF2, KLF8, USP20, NCOA5, TBKBP1, PKD2, OSBPL5, PRKCE, ESRP2, SLC25A33, ZNF550, TRAF1, IMPDH1, PHLDB3, GRB14, SYTL5, ACACB, FRMD4A, ALS2, CRLF2, ZSWIM5, ZNF93, FZD7, BBS5, CEACAM19, ASPNAT, RIC8B, ZNF230, PGAP1, LZTR1, BICRA, ZNF417, GSTT2B, PRDM10, NAA40, SYNJ1, ZCCHC24, RPAP1, FMOD, EMSY, LRRK1, MED9, PRKAB2, C1QL1, PRR5, ZNF382, SAXO4, RBL1, ALMS1, GCNA, DSEL, CUL7, PRX, CTH, MTFP1, GPHRA, MIER3, DCAF4, SH3PXD2A, GPD2, ZNF628, SYT12, TET2, TRPC6, EFR3B, TEP1, CACNB1, ACTR3B, SPEG, SRGAP3, TRDMT1, CABLES1, IL17RC, SPARCL1, RUBCNL, ARHGAP8, RPTOR, ADGRL4, SLC8B1, SLC41A2, SLITRK4, USP35, ASB3, ST3GAL3, NPEPL1, PIK3C2B, CLIP2, SLC17A9, FKBP14, AFG1L, IL3RA, PRKCA, SLC71A1, ANK3, PANX1, ZNF408, TMC6, AGO4, XYLT1, DAGLB, ZNF787, SLC6A8, E2F1, GREB1L, FAM161B, PSKH1, FAM111B, TUT1, ATP7A, DNAAF10, TSHZ3, NRBP2, SLC4A4, ARHGAP23, ASNS, ACOT4, ACVR2B, SEMA4F, RSPO4, C1QTNF6, ZNF888, SMKR1, B3GALNT2, PTCH1, ZNF827, SETDB1, ACTRT3, ARHGAP17, SUGP2, ZNF681, TRPC1, THRB, FOXK1, DOCK5, HAUS3, TGFB3, TTLL1, MDP1, PFAS, CHTF18, ZNF77, EML1, ZXDA, LRP4, EXPH5, FLVCR1, RUBCN, ALS2CL, WDR31, MTMR1, NEU3, PLEKHM3, EVC, CACNA1I, SHROOM1, ANKRD27, DMXL2, KLHL25, TUFT1, CYB5D2, SCRIB, CDIN1, ACACA, NBPF12, ZNF710, ZMYND10, ERMAP, MNS1, BRD1, RNF207, SHROOM3, ATXN7, FEM1A, URB2, A2M, LEPR, ZNF132, PPM1L, B4GALT6, FAR1, C5, ULK1, SHANK3, LRRIQ1, ZSWIM4, FAM171B, GRK3, BCO2, MED12L, GET3, TAB1, TTYH2, EVPL, ACCS, COQ8A, ZNF510, PPM1F, CDT1, BTBD19, OGDHL, FSCN2, STK35, CCNE1, ZNF512, MARS2, ZNF418, GRPEL2, SYNPO2, PAPSS2, ZNF619, LDB2, DLEC1, POLM, GSDMB, IQCC, ZNF213, CPNE2, SNED1, NOMO2, HEXD, MST1, IYD, POLD1, ZFAT, AMIGO1, ADAMTS10, RFT1, LRRC45, ABHD15, FAM86B1, MORC2, LSMEM1, FAM193B, NAGA, SLAIN1, ZNF775, ZNF548, FAM219A, RAVER1, RWDD3, NMNAT3, FBN3, ADGRL2, ENGASE, ZMAT4, SMG8, GRIK5, RASGRF2, TM4SF18, FITM2, RPS4Y1, KDM7A, ZFP64, HEATR5A, PNMA8A, TBCEL, LRRC32, WNT5A, ZNF516, ZNF343, METAP1D, ZNF704, NUP160, ZBTB5, HDAC4, KSR1, TCEAL2, CCDC33, ITPKC, STK36, KATNAL2, TMEM94, AFF3, FZD8, MIA2, LRRCC1, PPP4R1, RAD51B, DNAJC6, RAP1GAP2, CDK18, EXTL3, TNK2, NAGS, SBNO2, LASP1NB, ARMH4, TBC1D16, CDKL3, RBM12B, ZNF256, EVC2, SMARCE1, PREX1, ZNF778, ADSL, TXNRD3, ZNF75D, ARL15, TIAM2, RAVER2, AARS2, INVS, EML3, PLAGL1, ZKSCAN8, TVP23C, CFAP410, ARHGAP31, ATAD3B, TRIB3, CAP2, EVI5, PPIP5K1, TATDN2, ZNF699, SLC34A2, FANCD2, CYP2S1, GMEB2, DOCK6, CHDH, SPATA17, DIP2C, CEP128, TENT4A, RNF227, CDK2, RPS6KC1, MGAT3, ZNF646, SENP3, PENK, SLC60A2, PARP12, MSANTD2, FRY, WDR37, S1PR2, MYCN, C3orf62, MTHFSD, NUMBL, PIK3R4, JPH1, NACC2, AMPD3, C12orf60, TOMM40L, AMMECR1L, XKRX, KMT2D, CCDC88A, ZSCAN12, TASOR2, ZNF333, PHACTR1, IL15RA, ZNF780B, QPCTL, ZNF585B, HSPB2, GTF2IRD2, MARCO, FBXL18, KCTD15, CNTLN, ENPP2, DENND6A, FBRSL1, P2RY2, NRARP, OPLAH, DDR2, PVR, GNE, MAST3, LIPE, TBC1D31, PPM1H, MEMO1, CDK5RAP3, P3H3, RDH10, MBNL3, DOP1A, TLE4, ZNF527, MTOR, CHD7, C4orf46, ATP8B2, TBCK, CABLES2, PCCA, JAK3, C10orf95, PAM16, ANKS3, NDC1, RFX7, ZNF879, SFTPD, SLC27A1, CHAF1B, MYO15B, RALGPS1, TSHZ1, ZNF239, MAU2, NOCT, TLNRD1, DNAAF4, DCLRE1A, COL15A1, UTP20, ARID3A, CUEDC1, ZNF133, NEO1, ZDHHC23, CTC1, POFUT1, LAMA5, RPS6KA5, ZNF398, FHIP1B, DOLPP1, ZNF630, IFT122, ERG, INTS6L, ZNF839, ABHD2, LSM11, GABBR1, ZNF222, IKZF4, ZDHHC18, NALCN, TESK2, SLC4A5, ZFYVE26, SLC9A9, ICAM5, RTN4IP1, PKD1, VWA8, ATG16L2, TOP3B, REXO1, BMPR1A, ERBB3, LYNX1, ZKSCAN5, MRPL53, FAM151B, FRMD5, SLC30A4, MTF1, ARID2, LOC102724197, NOS1AP, ADCY6, SPATA24, EDC4, PRDM11, PPP1R12B, ATOSA, MAML1, ZNF275, ELMOD3, CENPL, TMEM143, PLOD3, ACSF2, CCL18, RASGRP3, PARS2, HSPB8, ZNF3, CYB561D1, DSTYK, DNAJC16, DOK5, THTPA, CACTIN, AGO1, GEMIN4, PAGR1, GOLGA3, ZNF266, DNAH6, COBL, GPR155, ZNF70, MAPKBP1, SLAMF1, TRMT2B, ANGPT2, C2orf42, CCNE2, ZNF783, ZNF559, TXNRD2, CA5B, PIEZO1, MCAM, INPP5A, ZBTB3, MEN1, MINDY4, RAB11FIP5, ILDR1, IPPK, GRB10, CKMT1B, ZNF749, RASAL1, ARL10, ESRRG, LRIG1, ZXDB

Column: ADVS-12-e04088-s001.xlsx-S2-Unnamed_4
Genes (89): HLA-G, POGLUT2, PERP, SPAG17, BRINP1, S100A6, FBXO41, KRT18, DNAI3, KRT8, CD55, SCAND3, LMNTD2, ZNF81, TCIM, KRT7, SEMA3B, C2CD4A, ANXA2, ZMYND15, ZNF343, CDH6, KLRF1, LAMC2, ALDH1A3, VSTM2L, DNAH5, LTO1, LCN2, MAL2, LAMB3, P2RX7, CEACAM6, SLC9A3, DRAXIN, SLPI, S100B, ZNF841, POLR2J3, MRPL53, CTSE, BRICD5, PLAU, C3AR1, KRT19, FXYD3, ALOX15B, SPOCK2, CLIC5, KCNN4, CFH, SLC17A9, TACSTD2, ASTN2, ZNF774, B3GNT3, C19orf33, ASNS, CDC7, ELF3, MUC1, TSPAN1, NBL1, GNAZ, TMSB4X, S100A10, TGM2, MAL, TM4SF1, SCEL, TMSB10, MMP7, SLC25A21, KDM8, PCDHGB5, IL33R, MARS2, FCGR3A, PRUNE2, CFAP90, ALOX5, EHF, FN1, PCDHGA10, TIRAP, ITGA2, S100A11, UCN, PLAUR

Column: ADVS-12-e04088-s001.xlsx-S2-Unnamed_6
Genes (295): IL10RB, SH2D1A, ARHGAP25, AXIN2, SEMA6A, KRTCAP2, MMRN2, GAS7, PTGDS, FIRRM, HAAO, FAM174C, RNASE1, LRRC46, JSRP1, OGDHL, RBL1, LRRC75A, CD79B, GABARAP, FBLN5, TMC8, ADGRL4, CCDC13, BRCA1, ARHGEF3, FMNL1, SUSD3, PYHIN1, PODXL, BTF3, DYNLRB2, CYP2U1, LRCH1, PDSS1, PRKCQ, ARL17B, MX2, BOLA2, ATXN7L1, ZNF257, GJB6, DOK2, SH2B3, TRIM59, SLC5A8, PDE4D, GNA15, PIM2, MS4A6A, PEBP1, HKDC1, RNF152, SFMBT2, SYNPO2, ZNF555, OLR1, PCDHB5, RASGRF2, ZKSCAN4, TCF7L1, NFATC2, STK10, CRACR2A, LAYN, RYR2, ICAM2, NFKBIA, POLD4, MCM6, GALNT6, KCNAB2, TFPI, KLRC1, CCDC18, PWWP3B, ATP5IF1, RPP21, NOP2, TOMM6, PDE7B, TONSL, GBP4, C12orf60, THY1, GGTLC1, SEMA4D, RARB, GFPT2, FCGR2B, ZNF852, KIT, DCN, PIK3AP1, RGS5, FGF12, NOTCH4, GIMAP4, HAUS8, RGS2, PTGER4, SELP, SLC71A1, DET1, ARHGAP9, TCEAL2, PAGR1, SOCS3, ITPKB, MAP4K1, CHAC2, CCL14, TPX2, MEX3B, CSTA, ACTB, TBC1D31, HELB, PARVG, DOCK2, DOCK10, EPB41L3, NCAM1, CYP27B1, BAMBI, KIF2C, PAG1, ZNF385D, TMEM140, SKOR2, WBP1, PARD6A, PLAAT4, IKZF3, SHLD1, SMKR1, EPM2A, CCSER1, FANCI, CIAO2B, TMEM156, OTOS, MDP1, MT2A, SMOC2, TMEM255B, APOA1, SLAMF7, SEPTIN9, RUNX1T1, EFCAB6, NDUFB2, CYP27A1, PRKAR2B, LTO1, IL21R, KLF2, MS4A1, CA2, TMEM232, ST3GAL6, FCGR3A, NDOR1, RDH12, MTFP1, CXCL12, SHISAL2A, BRCA2, BFSP1, C11orf65, NHSL1, IL4I1, H3-3B, CLUL1, ARRB2, IL2RB, SP140, ZNF391, PIK3CD, COL9A3, DUSP19, MXD3, MNDA, NKG7, GZMK, AARSD1, NPL, PIK3C2B, TBC1D8, LRRC8C, FAM111B, ICOS, MYOM2, RPL4, PKHD1L1, CENPU, TRAF1, SMIM10, ITGA5, NUSAP1, CRHBP, ODAD3, CALCRL, PDGFD, MRPS24, CASP1, DNM3, ARHGAP30, ITGA4, HLA-DQA1, RARRES1, H2AC15, RACGAP1, CXCL13, CDK11A, TRAT1, CREM, GRIN2C, ARL6IP4, MKI67, PALM2AKAP2, OAZ1, LMOD1, ZNF490, THEMIS, UGT8, SPX, ZNF101, PSMA6, KLHL11, IL23A, RHEX, DUSP15, HPDL, PELI2, TSPAN18, RTTN, FZD4, NUP210, CPXM1, SLC25A15, BST2, EIF5A2, SEPTIN2, CCDC110, ATP6V1C2, RPS6KA5, KRT27, RELL2, BTG1, NOSTRIN, TNFAIP3, ARMH1, GRAMD1B, ADCY7, TAGAP, VSIG4, TNFSF13, POSTN, ZNF79, JARID2, GRAMD2A, RASSF9, SERPINF1, EZH2, UNC13D, C16orf54, ETV2, NCF2, TNFRSF13C, KLHL6, TMOD2, SKP2, PPT2, CENPN, SRCAP, IL1B, TRIM66, ZNF341, PRPH2, COMMD6, RGS13, IQCH, WIPF1, C5orf34, APBA2, ENPP2, PRKG1, MFNG, RNF125, CTSW, SCUBE2, TLDC2, RUBCNL, HGD

Column: ADVS-12-e04088-s001.xlsx-S2-Unnamed_8
Genes (533): TSPAN13, SPPL2A, CD36, NUTF2, SFXN5, IRF2, WIZ, RGS14, ESYT1, KRT5, CTSC, SH3GL1, CCL4L2, CD52, POLB, TIMMDC1, RAC3, PARD3, SLC31A2, HTRA1, IL18BP, CNOT6, PLEKHJ1, BAK1, CARM1, PTRH2, GAP43, LRP1, COLGALT1, IMMT, ACAT2, POC5, OSBPL1A, DSC2, XXYLT1, FGL2, AP1G2, CLCA2, EMCN, CRACDL, CYGB, PIAS4, PSMD7, CHMP1A, SDC1, CAMTA1, FOSL1, AGFG1, MNDA, BCAR1, PLEKHA1, TXNDC12, ATP2B4, GPR143, XRCC4, NIBAN2, PINX1, SNRPC, PALMD, IRAK2, REST, TBC1D2B, FCER2, CLDN10, GNB1, FAM135A, ANXA8L1, UQCR11, CAPN1, GASK1B, ANKRD37, TRIM37, ANKRD50, FIGNL1, PSMB3, AKR1C3, P2RY13, TWF1, BMPER, MFAP3L, RABGAP1, PEDS1, URB1, TUBB6, PLTP, DNASE1L1, SNRPF, YIPF3, ETV6, CYB5R4, KLK6, CCDC107, FARP2, CCNJL, PRKCA, PCDHGA12, NPEPPS, GLRX2, SLC44A3, KRT17, SORBS1, CCT2, OAF, RAB11A, CDC42BPG, ERCC6, DCAF5, KCNN4, TLL2, IQANK1, CEP250, PHF14, ANKLE2, SLC18A3, TRAF5, EDNRB, ANXA2, MMP2, EHD2, RIOK3, MEF2A, SIRT7, KLHL13, ROR1, SNX6, KIF3C, H1-3, TRIO, CEBPB, SHROOM2, ALK, PILRA, NSG1, TMEM102, SPOCK3, CELSR2, PERP, IL7, RASSF5, CLDN1, NEK6, BIK, SLC22A4, SLC46A1, NXN, H2AC13, TNFSF13B, CHI3L1, MAPK7, FKBP3, C5AR1, ST8SIA1, USP53, F11R, PXN, TMX1, RABGGTA, ITPRIPL2, CHEK2, NYNRIN, CABYR, ENOX2, HPS3, SLCO4C1, C15orf62, AKR1C1, FGD6, S100A11, EZH2, THRB, ZNF445, CLIP2, TCIM, CTDSPL, CDKN2B, PACC1, EXOC1, H1-10, SRGAP2, ATXN2L, CXCL14, VSNL1, HEATR6, TMPRSS11E, CDK5, IER5, MLKL, TEAD3, PGLS, MAN2A1, PLSCR1, KRT14, PLEKHG2, KRT6A, ZNF609, MICAL1, CETN3, PKP1, S100A10, TFEB, TGFBI, CCNL2, SH3PXD2A, HMGA1, S100B, CDKN2A, EHMT1, ZNF600, MAP7D1, CCDC90B, TRIM24, DST, C8orf34, PRPF40A, WDR44, LTA4H, TOR2A, ZNF185, RBM38, TMEM258, SAMD1, ARID5A, HNRNPAB, LAMA3, ZDHHC3, WDFY4, MMP12, MAP4K5, TP63, H2BC5, CTNND1, TET2, ITGB4, RPS6KA4, NDUFAF5, POFUT4, HEMK2, ESM1, GADD45G, SRA1, FABP5, ZNF202, CDKN2D, KLF12, SPINK2, ZNF703, NECTIN1, RMDN2, SLCO2B1, RNF8, ORAI3, RIN3, SFN, CACNA2D3, MYCL, PIK3R3, SMURF1, GALNT10, UBE2F, ENSA, PLIN2, TMTC4, NOP16, GLCE, RABIF, AGPAT5, DSC3, NCOA4, ALAS1, FZD1, HCAR3, TMEM140, DCUN1D5, KRT19, TMSB10, ULBP2, ARPP19, NUDT5, ANO9, EFNA3, TMEM131, H3-5, KRTAP2-3, SCIN, ENPP3, COL19A1, ARTN, ATP5MK, KIFAP3, SPOCD1, CHMP4C, ZBTB7A, PTN, WWTR1, PCDHB7, H2AC11, ACAP3, ARPC5L, ASB13, LACC1, SLC6A1, PLAT, G3BP1, ZNF618, UNC13D, DGCR8, RAN, COL7A1, ITGB6, NFATC2, AGPAT4, PTPN14, MANSC1, TSPAN9, ENTPD4, CDK17, PLD2, PLEKHA7, KRT16, NEDD4, PPME1, COX17, BBOX1, DHX8, ATOSB, MCL1, JAM3, SFXN3, MRPL41, SACS, JAK3, CRLF1, ARAP2, HCAR2, FAT2, ANKIB1, FEM1B, PSMD14, STN1, ACHE, VDAC2, H2BC21, TMEM250, HAVCR2, CD79B, PLAU, GCLM, SOSTDC1, ATP10D, KLHL7, IL15RA, ZFP90, IL23A, PGAP1, PPM1A, FSTL4, GDF15, RAB14, ACOT11, SLC4A11, SLC61A1, CD70, ZNF480, RTL8A, PRRG4, MPC2, NARF, SUSD5, MTAP, REEP1, C1QA, ARHGAP21, GNA12, SH3BGRL3, FAM171B, TUBG1, SNCG, MED31, SCAF4, ATF7, NFATC1, SNRPG, P3H1, BEND5, MMP9, PPP1R12A, ANXA8, VCAN, FAM32A, HSPB1, SMARCA4, BCAS2, APBA2, TNFSF10, A2M, ATP6V1D, CAPRIN1, ABT1, MCM4, KRT6B, FHL2, CEMIP, CAPN2, FLOT2, PPP1CA, SERPINB5, APCDD1, DLGAP4, BMP1, TLNRD1, CXCL1, WNT9A, FAM20A, THOC7, PSMA2, GRTP1, DYNC1H1, PHAF1, LSM6, DPY19L1, PIK3IP1, PARP9, HPGD, PHF19, PSMD1, KCNMB4, RAB22A, CASP2, SAMD9L, MTX2, FAHD1, ITGA2, MRPS12, ABI3BP, EXOC6B, MREG, RCOR1, PLPP6, TPM2, DGKH, NT5E, TMEM68, HECA, RTKN2, RTKN, AFAP1L1, KLHL25, TMEM40, CNKSR1, DIPK1A, UBLCP1, ATXN3, LRRC8C, S100A2, SVBP, TTC7B, VAV2, COIL, DENND5A, FXYD3, NUP62CL, BMS1, SERPINB2, RNF149, SLC52A2, NET1, DPP3, MAP3K12, SRR, TECR, GPR87, RBM45, PFKFB3, FSCN1, PTPN1, GOLGA1, EPHA2, CYBB, PLA2G2A, ATP1A1, RDH10, CACHD1, CALML3, EXOSC10, SMTN, CALHM2, SNRPD3, LMO4, TRUB1, HADHA, MELTF, ZKSCAN4, GMFG, RTN2, TRPC6, ZNF385A, FBLN2, S1PR1, ZNF267, ATP6V0A2, REEP2, PSMB6, CARD11, SRPK1, ARAP3, TBC1D10A, CX3CL1, RNASE6, ABCC10, POGLUT1, AKIRIN2, ZNF786, SUPT5H, BAX, MEX3D, SLC35G2, RIPOR2, HDGFL2, PUM3, GABBR1, CCRL2, HAGH, CSK, CELSR1, WDR47, IGFBP7, RNF128, RMP24, IRAK1, CSTF2, REP15, COL17A1, CACNA2D1

Column: ADVS-12-e04088-s001.xlsx-S6-Supplementary_table_6-List_of_signature_genes_of_myeloid_cell_clusters_related_to_Figure_5
Genes (1253): IKZF1, IL6, ZDHHC20, SBDS, GPSM3, MX2, VNN2, RGS14, PLAC8, SELPLG, MCUB, CD46, HCAR2, KCNE3, RRAS, ECH1, TYROBP, KSR1, PYGL, GPR132, FEM1C, PRTN3, RAB5IF, MID1IP1, S100P, GRK6, ODAD3, YWHAZ, RNASE2, METTL22, SLC47A1, PIM3, TLE4, ADGRE3, MPEG1, SIRPB1, CDA, RASGRP2, ACAA1, PGK1, ATP6V1E1, MPP7, TMEM167A, FGD3, TTC39C, EIF4E2, EFHD2, LRRC25, KBTBD11, SH3BP5, RNASE3, STK26, EHD1, CEACAM8, OSGIN1, TESMIN, TLR8, CDC40, HRH2, STAC3, FAM32A, ING3, FLI1, TNFSF14, UBE2R2, CXCR2, CCL3, GRN, SERPINB2, OSBPL11, ECHDC1, ELOVL3, PHACTR1, LIMD2, FAM107B, HNRNPA1, SLC25A25, ZBED11, ABRACL, LMAN2, EXOC1, ALAS1, ROGDI, HK1, AREG, GPR108, MSN, ATOSB, IL1B, POP5, CAPNS1, SLU7, IFITM2, LAMTOR4, NADK, RNH1, PNPLA1, NAAA, STXBP2, ABCC3, SFPQ, STK17B, SLC25A40, PKM, PKP2, SEMA6B, CRISPLD2, ADISSP, ANXA1, KLF3, CARD16, CYSLTR1, H1-10, NCOR1, HSPD1, CSTA, AZI2, YBX3, NBPF14, BASP1, MAPK7, HSP90AA1, TXNIP, PABPC3, VASP, YTHDF3, SLC20A1, ATP5MF, MRPL18, VEGFA, JMJD1C, PGD, WAC, ELOB, SRRM2, GBP2, IQSEC1, NFE2L2, CLEC12A, XAF1, SAT2, PPIF, HDGF, MIEN1, HSPH1, EGR1, DUSP1, CXCL2, CD302, PSME1, SERPINB8, HCST, HNRNPA0, FPR1, SUSD4, SLC25A5, EMILIN2, USP3, STX10, DNAJB1, ATP6V0D1, GASK1B, GALNT3, ITGAM, BHLHE40, ARL5B, LILRA5, MT2A, EWSR1, LRRK2, CDKN1B, CEACAM4, GNG5, HSBP1, ACTR2, HPCAL1, RAB11FIP2, DOK2, ENY2, ADGRD1, MFSD1, SERPINB10, YPEL3, NFKBID, GLIPR2, RBP7, TET2, DPYD, ANP32A, SH2D3C, SFR1, EIF4G1, TMEM131L, IRS2, LYN, DOCK8, MBD2, OAZ2, TNFSF10, EAF1, IMPDH1, RETN, FMO5, AGFG1, MYL12A, IER3, ACTN1, TMA7, PDE4B, CCL3L1, DIPK2A, SAP30, GMFG, ITLN1, LAMP2, TNFAIP2, GCA, P2RX4, TYMP, ITGAE, COMMD9, TMEM120A, SLC2A9, FFAR2, S100A8, NCAM1, CRYBG1, PKN1, IQGAP1, PRELID1, PGLYRP2, HAPSTR1, FGL2, SNN, ACADVL, ZDHHC1, RTN3, ZC3H12A, WARS1, MYO1F, SULF2, MYADM, SNX10, F12, SPN, ZNF703, LYAR, H3-3B, MACROH2A1, MEFV, QTGAL, NFE2, ERN1, SMARCD3, ORMDL1, KLF10, COX5B, PPP4R2, TESC, SLC7A7, ATG16L2, PTEN, SAT1, AQP9, KCNA3, PTX3, ZFP36, NRBF2, PPP1R17, BLVRA, CDH23, SMCO4, AGTPBP1, CHMP4B, LCP2, C1orf162, COX6B1, FRY, HGF, POLE4, SNTB1, SDCBP, LRP1, BNIP3L, NOC2L, CHST7, ARHGDIB, TGIF1, TMEM258, FPR2, UIMC1, ANAPC15, MAP3K20, ERGIC3, ATP13A2, CCNL1, VDR, PTGER2, GABARAPL1, PTGS2, L1TD1, INSIG1, RNF130, S100A4, RRP12, TES, SIRPB2, CSF3R, ALDH1A1, DNAJA2, TRIB1, PCOLCE2, ADA, KCNE1, GRPEL1, SIGLEC12, GSTO1, CMC2, ATP6V1B2, OS9, SLC22A4, NR4A2, RIT1, PELI3, GADD45B, DES, NIN, ASGR1, CYB5R2, GRINA, BAMBI, NCF2, CDKN1C, STK39, ITGB2, NUP214, ZBTB16, ADAP1, ICAM1, SHLD1, UBAP1, NDUFA12, SLC2A3, SPOPL, SERF2, SPTLC2, PPP1CC, INHBA, VSIR, ATG3, SNAPC5, CES1, MCL1, POLD3, BSG, MCEMP1, SERPINA1, NAGA, RNF166, SIGLEC16, RBM3, PILRA, STX11, TENT4B, DMAC2L, CGGBP1, IRAK3, SIGLEC11, MAPK14, S100Z, PARVG, RALB, SDHB, CYFIP2, CCDC69, NEXN, LAT2, HDDC2, NFKBIZ, ARHGAP26, CSDE1, DNASE2, NFIL3, KDM1B, SNX20, SH2D1B, ATF3, KDM1A, ECHDC3, SHTN1, FAM117B, TAF9, ACAP2, ADORA1, UQCRB, NEURL1, FBXL5, RIPK2, PRR13, FOS, PLBD1, FKBP1A, NCEH1, DSP, SLC11A1, ITGA5, SHC1, LDHA, CFDP1, DDX3Y, SH3BGRL, SEMA4A, GJB2, EHBP1L1, NOP10, HSPE1, PID1, LILRB1, SYAP1, CYSLTR2, ZFAND2A, BORCS8, RCOR1, IER2, BEST1, VAPA, FES, S1PR3, CYRIA, CEACAM1, NINJ1, TKT, CLINT1, DIAPH1, NFKBIA, RNF144B, MYO1G, GAPDH, YBX1, HLA-F, TMEM205, SELL, HBEGF, TP53BP2, CCNH, CELF2, EEF1AKMT4, PAK2, FOSL2, SLC31A2, HNMT, IGFBP2, UNC119, GPCPD1, CLEC12B, VCL, CD244, MYD88, APLP2, LY86, MED29, HCAR3, ANOS1, RASSF3, PTP4A2, FAM111A, MRPL34, SPG11, RTN4, TSLIG1, KIAA0513, MYB, FGD4, RNF168, RNASEL, STING1, CHIC2, JAML, CHN2, MEGF9, CEACAM3, SIAH2, TGFBI, UBE2J1, ISG15, HERC5, NET1, DOCK2, UBE2D1, KYNU, NAGPA, NHSL2, ATP1B3, UBL5, FAM124A, HMGB2, PADI4, ELANE, OSM, TUT4, PELI1, ZNF839, AMPD2, SIRAL2, TALDO1, ARRDC4, P2RY2, RAB1B, PEAK3, CASP1, JUNB, UPP1, HNRNPU, MAN2A2, CD1D, ARPC3, CR1, C5AR1, BNIP2, TTC7A, PYCARD, NBN, TAFA2, SLPI, CAMP, ZDHHC3, SIGLEC9, CYCS, RHOU, HES4, THEMIS2, CMTM6, CLIC1, JMJD6, CLK3, PCMT1, NLRC4, CATIP, TRIM25, TRIM7, CPVL, CSRNP1, APAF1, SRSF5, ANKRD50, TNF, HES1, KIF13A, NRG1, IRF1, GUSB, DEFB1, USP15, GNB2, TANK, PPP1R15A, SOWAHC, EIF1B, UBB, CCND3, CTSA, MAPKAPK3, CLEC4A, PLEK, TSPAN2, LRRFIP2, DDX5, MSL3, SELENOK, SLC39A11, ARPC2, SLC44A1, CEBPB, RBBP6, WASHC2C, TPP1, NLRP12, TACC3, LRRFIP1, SLFN11, PRAM1, TAX1BP1, AIF1, MAN2B2, MAP3K8, ABHD5, TMPO, FLNA, PIK3AP1, NCOA2, USP25, MOSPD2, CD52, C9orf72, ARRDC1, RIOK3, IL27RA, CLMN, S1PR4, UNC13D, KIF23, RFLNB, CHI3L2, LY6E, SEL1L, SLC24A4, HK3, KRT10, PNPLA8, HP, MNDA, SLC36A4, MT-CO1, ATL1, CAPN2, DYNLT1, SKAP2, MPZL2, TMEM176B, HSD17B11, PRMT2IP, AMIGO2, SHOC2, FKBP5, RP2, CD36, UQCRC1, ELF1, SLC28A3, FUT4, ATP6V1G1, STAT2, SPG21, DDX3X, DNAJA4, TSPO, CLMB, RCSD1, DAZAP1, SLC22A15, NARS1, LIPN, SPATA13, C11orf21, LAPTM5, SERPINB1, S100A10, S100A11, HLA-E, TMEM167B, ANG, RGL4, GNAI3, CCL4L2, EREG, LDLRAD3, LST1, THAP2, LONRF3, LDHD, MYO7B, UGP2, FTH1, AVPI1, RNF44, RNF149, NRGN, PPP1R15B, TOR2A, HCK, CHMP1B, NCF4, PFN1, RBL2, KCNAB2, RXRA, BID, LYZ, PRNP, GLTP, MRPL33, ACKR3, COMT, SGMS2, PLK3, LRPAP1, PIM1, ZNF706, IL17RA, ADM, GHITM, FCGRT, TRIM22, EIF4E3, NCSTN, SYTL1, MPHOSPH6, LILRA1, LGALS8, RAB3D, ZNF207, NAPRT, ITGAL, ITPK1, PCSK9, BIRC2, ARL8B, SMCHD1, MICU1, SNAI1, JPT1, MAFB, HACD4, STAC, JPH4, PFDN5, XBP1, PDE6H, ERRFI1, CLEC11A, S100A12, DENND10, PFKFB3, NR1H2, FOSB, CCL20, PHF21A, PLIN2, SMAP2, TOP1MT, NFAM1, ADD3, PCID2, FBP1, SIGLEC14, F5, DNAJB4, C19orf38, CDKN2D, APOBEC3A, ZNF821, NXPE3, PIGX, PCF11, GPR35, PDK4, BST1, FAM110A, KLF4, OAS1, CDC42EP3, GLIPR1, S100A6, CMTM7, BCL2A1, PTPRE, VAMP8, SPI1, TMTC2, XRCC4, CCDC88C, ANXA6, GFI1, ANPEP, TNNT1, CFH, NUCB2, MGAT1, ARRB2, EIF4A3, COTL1, CCL23, FCAR, NUDT16, HSH2D, TGOLN2, CRACR2B, WDR26, PSMA7, NFRKB, FOSL1, RILPL2, FKBP15, GPR42, ANAPC16, FRAT2, RPH3A, ALDH2, CGAS, LSM6, IL1R2, MAP1LC3B, PNRC1, STK38, AP2A1, ACSM3, HVCN1, NUCB1, UBE2D3, DNAAF1, MBOAT7, PSTPIP2, CAT, DCTN3, FCN1, ICAM3, HPSE, USP48, PTP4A1, OSCAR, GRK2, SMPDL3A, MTSS1, CCDC159, SCCPDH, ADGRA2, TNFAIP6, SERP1, TBC1D2, HDHD5, KIF22, C2, CNBP, ARRDC3, CEP350, WAS, CFD, GSR, BLOC1S1, FCGR1A, RECK, FFAR3, PNP, VSIG4, SH3BGRL3, LAMP1, CD55, ATP6V0E1, TAGAP, IPMK, CLIP4, HSPA1A, SLC35E3, MFSD2A, ACVRL1, CTSH, TLR4, CD83, LYRM1, CXCL3, FGR, FLVCR2, RAB20, EIF1, DGAT2, CYBC1, KLHL36, LTA4H, HSPA5, LPCAT1, SIDT2, OAZ1, DDX60L, MMP17, POU2F2, CIAO2A, CD48, HIGD2A, CYBB, PDSS1, AZIN1, TSPAN14, CHD1, CD33, SAMSN1, TMEM170B, ARHGEF28, SSH2, TOM1, MAP3K3, SPART, PECAM1, NHERF1, IVNS1ABP, CYTIP, ASCC2, HNRNPA2B1, BIN2, PNPLA2, STT3B, AP3S1, CATSPER1, ADGRG3, GSTK1, CSGALNACT2, PROK2, BTG1, PMAIP1, SSC4D, SLA, TRIQK, LILRA6, IL1RAP, CD300LF, LGALS3, CDC42EP2, COQ2, CNTRL, EIF3A, METTL9, ARL4A, IL16, AZU1, S100A9, TXNDC12, TMEM127, RSL1D1, GSAP, ARPC5, DAPP1, IL1RN, OVCH1, DAZAP2, CALCOCO2, PRKCB, PSMB3, BCL3, CASP7, OASL, TMEM209, ACVR1B, MIIP, DDIAS, POR, ACP3, YPEL5, TNFSF13B, BTG2, TFRC, UBXN11, ADGRE5, PABPC1, FBXO9, PLCXD1, MOSPD3, LILRB2, NICOL1, USB1, BIRC3, GRB2, PRR7, RGS18, HEBP2, AGPAT2, ZEB2, STEAP4, IDH3G, SOCS3, BLM, MIS18BP1, FXYD5, VCAN, LGALS2, DOK3, QSOX1, FTL, FCER1G, CHGA, MRPS5, WSB1, ADA2, PPP1R11, CEACAM19, SIRPD, PXK, NUFIP2, CD82, RELT, OSTF1, GPA33, AGTRAP, ADGRE1, ARID1A, CD44, GIMAP7, P2RX1, ZYX, PLAUR, MAPRE1, AP5B1, KDM6B, ARL11, RNF138, PTPN12, GLUL, CFP, PLK2, CEP162, ATP5MG, ACSL1, GFOD1, DCUN1D3, BLVRB, TLR2, NCF1, GNS, LCP1, JUN, PTH, SULT1A1, ICAM2, ICAM4, LNPEP, CHST15, SASH1, MS4A7, TIMP1, LEPROT, TSC22D3, SLC22A16, MS4A4A, ATP6V1F, DUSP6, ENO1, CERT1, BCL10, PSAP, MSRB1, GSTP1, SLC71A2, LPL, RNPEP, GLRX, P2RX7, CLEC7A, TPM3, LDLR, EAF2, ZFAND5, NAMPT, VNN1, GYPC, CD68, SNX21, SLC2A6, ARHGEF11, IL1A, TCP1, DHPS, RNF19B, VSTM1, PNRC2, MAP3K1, CORO2A, VIPR1, PSTPIP1, ADAMTSL4, BACH1, TMEM154, TNFAIP3, FOLR3, DEDD2, DENND3, FNDC3B, FAAH, MON1B, CRTAP, LAIR1, NFATC2IP, DGKZ, ANXA5, DUSP2, EIF4EBP2, SHKBP1, FAM89A, AOAH, CCL4, CD300C, MARCO, RAB27A, EIF5, GOLM1, CPNE9, AKAP17A, TFEC, CASP4, ADAM10, MAFF, P4HB, LRG1, TNIP1, GPR160, SLCO3A1, PPARG, SLC35A1, LAMTOR1, CKAP4, CDKN1A, TRMT6, CCT5, HNRNPH2, PTGES, LSM10, MLKL, CYP1B1, TREM1, HEXA, RHOT1, PDLIM2, TSPAN32, CFLAR, CAST, FYB1, TOP3B, TNIP3, GLT1D1, DMXL2, PELO, PLPPR2, OSR2, IL23A, LTB4R, GCH1, HEXB, RARA, NMI, LILRB3, NLRP3, PLOD1, CNIH4, PLD1, NR4A1, SPAG5, MXD1, TMEM176A, TUT7, CD300E, THBD, PRKCD, DPEP2, ZNF185, SLC25A6, VMP1, ERICH1, CTBS, KLF6, DDX21, SUSD1, SRSF9, XRN2, ALOX5, CXCL8, SDHD, SLITRK4, KLF2, TCF7L2, BCL2L13, PPT1, IPCEF1, MIA2, JUND, CTSS, HRH4, NFKB2, NACC2, CPPED1, IL10RA, ZNF267, G6PD, PDLIM5, METTL21A, LSAMP, ERP29, LYPD2, LIN7A, GAA, LYST, RIPOR2, FAM3B, SECTM1, EXOC3L1, ASAH1, EVI2B, FIG4, RHBDD2, SCPEP1, TRAM2, EMP3, GPBAR1, GYG1, SUN2, SUPT20H, AKR1C3, ATP5MJ, HLA-C, FRAT1, ADGRE2, SULT1B1, EIF4EBP1, G0S2, RAC2, PSMA4, SLC25A37, CCRL2, SCIMP, OLR1, WTAP, BZW1, MRC1, SRGN, BRI3, NDUFB1, PDCD6IP, NDUFB9, BAZ1A, CHP1, MICB, RNF7, CEBPD, CCDC22, TUBA4A, RASGRP4, CIMAP1B, PROM2, OXR1, PTPN6, LILRA2, CCNK, PTPRC, SOD2, ERLIN1, TRAF3IP3, DRAM2, ETS2, AP1S2, DNAJA1, OLIG1, HP1BP3, CD53, TNFRSF1B, RAP1B, PIGS, MTMR11, TNFRSF8, PLSCR1, IRF8, CLEC4D, THBS1, MAP2K6, CITED2, CLEC4E, TAOK3, ARF1
